Gene lists read by software from the paper's tables and supplementary files (Rummagene). Names were converted to human gene symbols, whatever the organism studied; row order is not kept.

Genes (51): AAAS, ABR, AHCYL2, ALDH4A1, AMACR, ARHGEF3, ARSG, CCDC112, CCDC91, CEP15, CIZ1, COPS7A, DCAF6, DDR1, DHRS3, DNAJB2, DYNC2I2, EPHX1, EPM2A, EZR, GPX1, GSTP1, GUCD1, HDAC6, HOXC10, INTS4, ITGB3BP, KEAP1, LAP3, MAPK3, MDM2, MRPL40, MRPS18C, PHACTR4, PIGP, PLPP3, PRSS23, SESN3, SNX15, SOD2, TMEM116, TPD52, TXN2, UBE2E1, UCK1, UCK2, VIM, VPS52, ZBTB16, ZMYM3, ZNF689
Column: cddis2014157x6.xls-Table_S3-Unnamed_1
Caption: Click here for additional data file

Genes (1371): A1BG, AAAS, AAR2, ABCB10, ABHD5, ABR, ACAD11, ACAD8, ACAD9, ACADM, ACBD3, ACBD5, ACSS2, ACTR3B, ACVR2B, ACYP2, ADAMTS1, ADAP1, ADAT2, ADGRL2, ADSS2, AFG1L, AGBL3, AGK, AGO3, AGPAT3, AHCYL2, AIDA, AIMP2, AIRIM, AK2, AKAP7, AKIRIN2, AKNAD1, AKT3, AKTIP, ALDH4A1, ALDOA, ALG10, ALG9, ALKBH3, AMACR, AMD1, ANAPC15, ANKMY2, ANKRD13C, ANKRD31, ANKRD52, ANO10, ANP32A, ANP32B, ANP32E, AP1AR, AP2A1, AP3S2, APBB1, APC, APEH, APIP, APOLD1, APRT, ARF4, ARHGAP32, ARHGDIA, ARHGEF3, ARID1A, ARID1B, ARID2, ARIH1, ARL14EP, ARL17B, ARL2, ARL3, ARMC2, ARMH3, ARPC5L, ARPP19, ARSG, ASXL1, ATAD2B, ATAD3B, ATE1, ATF1, ATF4, ATG16L2, ATL3, ATP13A1, ATP1B3, ATP5MC3, ATP5MF, ATP5PF, ATP5PO, ATP6V0D1, ATP6V1A, ATP6V1C1, ATP9B, ATPAF2, ATXN2L, AVIL, B3GALT6, B3GNT5, B4GALT6, B4GALT7, BAHCC1, BAP1, BAZ2B, BBS10, BBX, BCAR3, BCL11A, BCL2L1, BCL2L11, BCLAF1, BCOR, BECN1, BEND3, BEX4, BICRAL, BLCAP, BLOC1S1, BMI1, BMPR1A, BNIP1, BOD1, BOD1L1, BOLA1, BOLA2B, BPTF, BRD2, BRF1, BRK1, BROX, BRPF3, BRWD1, BSG, BTBD1, BTBD3, BTBD6, BTF3L4, BTN3A1, BZW2, C11orf65, C1orf174, C1orf21, C1orf74, C2orf15, C3orf38, C5orf34, C5orf63, C6orf52, CADPS2, CALM2, CAMK2D, CAND1, CANX, CAPG, CAPN2, CAPN7, CAPS2, CAPZB, CARS1, CASP2, CASP4, CATSPERE, CBX3, CBX6, CCAR1, CCDC107, CCDC112, CCDC18, CCDC28A, CCDC61, CCDC66, CCDC85A, CCDC88A, CCDC91, CCHCR1, CCNJ, CCNL1, CCNT1, CCT6B, CD320, CD46, CD58, CD80, CDC25A, CDC27, CDC37L1, CDC42BPA, CDC7, CDC73, CDCA4, CDCA8, CDK13, CDK4, CDKN1B, CDKN2A, CDKN2AIP, CDNF, CEBPA, CEBPG, CELF2, CELSR3, CENPV, CEP15, CFAP418, CFAP97, CGGBP1, CHD1L, CHD9, CHRAC1, CHTOP, CIMIP6, CIRBP, CITED2, CIZ1, CKAP5, CLASP1, CLCC1, CLIC1, CLK3, CLN3, CLN5, CLTC, CMSS1, CMTR1, CNIH1, CNN3, CNOT3, CNTLN, CNTN2, CNTRL, COA1, COA4, COG2, COIL, COL4A5, COLEC11, COMMD10, COMMD4, COPS4, COPS5, COPS7A, COPS9, COQ8A, COX20, CPEB3, CPSF6, CRADD, CREBL2, CRLF3, CRLS1, CRPPA, CSMD2, CSPP1, CSTF2, CSTF3, CTSS, CUL1, CUL3, CWC27, CWF19L1, CYB5D2, CYB5R5, DAAM1, DACH1, DAXX, DCAF12, DCAF6, DCP1A, DDI2, DDIT4, DDR1, DDR2, DDX17, DDX20, DDX31, DDX39B, DDX3X, DDX46, DDX55, DDX6, DEGS1, DENND6A, DEPDC5, DET1, DGCR8, DHRS3, DHX29, DHX33, DICER1, DIS3L, DIS3L2, DLX1, DLX2, DNA2, DNAI4, DNAJB12, DNAJB14, DNAJB2, DNAJC25, DNAJC25-GNG10, DNM1L, DNTTIP1, DR1, DRC8, DRG2, DSC2, DSC3, DSE, DSN1, DTD2, DTL, DTNBP1, DTYMK, DUSP16, DUT, DYNC2I2, DYRK1A, DYRK3, E2F3, E2F6, ECPAS, EDRF1, EFCAB6, EFCAB7, EFHB, EGLN1, EHF, EIF2AK1, EIF2B2, EIF2D, EIF3A, EIF3L, EIF4B, EIF4E2, EIF4G2, EIPR1, ELAC1, ELF2, ELOB, EMC3, EMP3, ENAH, ENO3, ENOX1, ENPP3, EPHX1, EPHX2, EPM2A, ERAP1, ERBB2, ERICH1, ERP29, ESD, ESYT2, EVA1C, EWSR1, EXD2, EXOC8, EXOSC9, EXT2, EZH2, EZR, F12, FAHD2B, FAIM, FAM120A, FAM120AOS, FAM13A, FAM174C, FAM217B, FAM53C, FAM89A, FANCC, FASTK, FAT3, FBXL15, FBXL17, FBXO30, FBXO38, FBXO5, FBXO9, FBXW4, FCHSD2, FEM1B, FEM1C, FIGNL1, FMO5, FNIP1, FNTA, FOXC1, FOXF2, FOXJ3, FOXK1, FOXK2, FOXM1, FOXO3, FOXO3B, FOXP1, FOXP2, FRA10AC1, FSAF1, GABPA, GABPB2, GAPDH, GART, GAS1, GATAD1, GATAD2B, GATD3, GBA1, GBE1, GCFC2, GCN1, GCNT2, GDA, GEMIN7, GEMIN8, GET1, GET4, GGA1, GID4, GINS3, GLIPR1L2, GLS, GLUL, GMCL1, GMDS, GNAQ, GNAS, GNB1L, GNL3, GNPAT, GNPNAT1, GNS, GOLGA3, GOLPH3, GPBP1L1, GPD1L, GPD2, GPN2, GPX1, GPX4, GRB10, GRB2, GREB1L, GRK6, GSDME, GSK3A, GSTCD, GSTP1, GTF2A1, GTF2H1, GTF2H2, GTF2H2C, GTF2I, GTF3C3, GTF3C4, GTF3C6, GUCD1, GUK1, H1-2, H1-4, H2AC11, H2AC12, H2AC15, H2AC17, H2AC18, H2AC19, H2AC20, H2AC21, H2AC25, H2AC6, H2AC7, H2AZ1, H2BC11, H2BC12, H2BC12L, H2BC15, H2BC17, H2BC21, H2BC26, H2BC5, H3-3A, H3C1, H3C12, H3C14, H3C15, H3C2, H3C4, H3C7, H4C1, H4C11, H4C12, H4C14, H4C15, H4C16, H4C3, H4C5, H4C8, HBB, HCFC1, HDAC6, HDAC9, HDGF, HDHD2, HECTD1, HELQ, HERC4, HEXIM2, HGSNAT, HIF1AN, HIRA, HLA-DMA, HMGB1, HMGB2, HMGN4, HNRNPA0, HNRNPA2B1, HNRNPA3, HNRNPAB, HNRNPD, HNRNPH1, HNRNPH3, HNRNPK, HNRNPU, HNRNPUL1, HOMER1, HOXA10, HOXA11, HOXA3, HOXA4, HOXA5, HOXA6, HOXA9, HOXB2, HOXB6, HOXB7, HOXB8, HOXB9, HOXC10, HOXC4, HOXC5, HOXC9, HOXD11, HOXD13, HOXD3, HPS5, HPX, HSD17B4, HSF2, HSF2BP, HSPA14, HSPA5, HSPA8, HSPD1, HSPE1, HSPH1, HYLS1, IARS1, ID4, IDI1, IFT80, IGF2BP1, IGF2BP3, IGF2R, IGFBP5, IL17RE, IL2RA, IL4I1, ILF2, ILK, IMP3, IMPACT, ING1, ING4, INKA2, INO80D, INPPL1, INSIG1, INTS1, INTS12, INTS4, INTS5, INTS7, IPO7, IRAK1, IREB2, IRF2BP2, IRF2BPL, ISL2, ITGB3BP, ITPRID2, JADE1, JMJD4, JUN, KANSL1, KAT6A, KAT6B, KAZALD1, KCMF1, KCTD5, KDM2A, KDM3A, KDM4A, KDM5C, KEAP1, KHDC4, KIAA1586, KIF18B, KIF21A, KLF12, KLHL12, KMT2A, KMT2E, KMT5B, KPNA2, KPNA5, KRABD5, KRI1, KYAT3, L3MBTL3, LACTB2, LAMA3, LAMTOR5, LANCL2, LAP3, LARGE1, LARP1B, LDHA, LIMD1, LIN9, LMAN2, LMBR1L, LRP11, LRP2, LRRC28, LRRC34, LRRC58, LRRC8C, LRRK2, LSM14A, LSM5, LUC7L2, LYST, LZTS2, MAD2L2, MAGI2, MAGOHB, MANEAL, MANF, MAOB, MAP3K1, MAPK3, MARCHF5, MARCHF6, MARCHF7, MARF1, MARK1, MAT2A, MAZ, MBD3, MBTPS2, MCAT, MCM10, MCM4, MCM5, MCOLN3, MCUR1, MDC1, MDFIC, MDH1, MDM2, MED18, MED21, MED23, MED26, MEF2A, MEIS1, MEIS2, MEMO1, METTL3, MFF, MFSD1, MFSD11, MFSD12, MGAT4A, MGME1, MICOS10, MID2, MIER1, MIER3, MISO1, MITD1, MKRN2, MKS1, MLLT10, MNAT1, MND1, MNX1, MOB4, MOXD1, MPC2, MPDU1, MPST, MRPL1, MRPL30, MRPL37, MRPL39, MRPL40, MRPL45, MRPS18C, MRPS35, MRPS9, MSANTD3, MSH5, MT-ATP8, MTAP, MTDH, MTF2, MTHFS, MTIF3, MTMR10, MTREX, MYH14, MYLIP, MYNN, MZT2A, MZT2B, NAA25, NAA50, NAF1, NAIF1, NANP, NAPEPLD, NAT10, NCKAP1, NCOA7, NCOR1, NDE1, NDUFA13, NDUFC1, NDUFC2, NDUFS7, NDUFV3, NEK9, NF2, NFATC4, NFIA, NFIB, NFU1, NFYA, NFYB, NFYC, NHSL1, NIPBL, NKIRAS1, NME1, NME1-NME2, NME6, NMNAT2, NOP56, NOP58, NOTCH2, NPM1, NPRL3, NR2F1, NR2F2, NRBP1, NSD1, NSD2, NSF, NSL1, NSMAF, NSMCE4A, NSRP1, NUCB2, NUCKS1, NUCLEOLIN, NUF2, NUP133, NUP153, NUP42, NUP43, NUP54, NUP62, NXF1, OARD1, OCIAD1, ODAD3, ORC5, PAAF1, PACS2, PAFAH2, PAK1IP1, PAM, PAN2, PANK3, PARK7, PARP1, PAX6, PBRM1, PBX3, PCBD2, PCBP1, PCMT1, PCNA, PCNP, PCSK6, PDHX, PDIK1L, PDZD8, PEX3, PEX39, PFDN1, PFDN5, PFN1, PGAP3, PGGT1B, PGRMC2, PHACTR4, PHC3, PHGDH, PHIP, PHKA1, PI4K2A, PI4KB, PIAS1, PIGL, PIGP, PIK3C2A, PIK3IP1, PIK3R3, PILRB, PIP4K2B, PIP4P1, PITX1, PLAC8, PLB1, PLEKHA1, PLEKHM3, PLK4, PLPP3, PLRG1, PM20D2, PMS2, PNN, PNPO, PNRC1, POGK, POLDIP3, POLE2, POLH, POLR1B, POLR1E, POLR3B, POLR3E, POM121C, POP4, PPA2, PPIL4, PPM1A, PPM1H, PPP1CC, PPP1R13L, PPP1R3D, PPP1R8, PPP1R9A, PPP2R3C, PPP2R5A, PPP3CC, PPP4R3A, PPRC1, PRDM10, PRDM15, PRDM5, PRICKLE1, PRIM2, PRKAA2, PRKACB, PRKAG2, PRKCE, PRKCSH, PRKDC, PRMT9, PRORP, PROS1, PRP4K, PRPF3, PRPF38B, PRR12, PRR14L, PRRC2A, PRSS23, PRTN3, PRXL2C, PSAT1, PSD, PSKH1, PSMA6, PSMC4, PSMD6, PSME3, PSMG1, PTBP2, PTCD1, PTCH1, PTGES3, PTMA, PTPN23, PTPRG, PUM1, QSER1, RAB5A, RAB8A, RABL6, RAD23A, RAD23B, RAD51C, RANBP2, RARB, RASEF, RBAK, RBBP4, RBL1, RBM15, RBM25, RBM26, RBM39, RBM42, RBM5, RBMXL1, RC3H2, RCE1, RELA, REPIN1, REPS1, REV3L, REXO4, RFC2, RFC5, RFT1, RFXAP, RGS2, RHBDD3, RHNO1, RHOBTB3, RHOT2, RIMOC1, RIPK1, RMI1, RNF125, RNF135, RNF145, RNF146, RNF157, RNF167, RNF187, RNF19B, RNF207, RNF217, RNF220, RPL10, RPL15, RPL22, RPL3, RPL31, RPL35, RPL39, RPL5, RPN1, RPP38, RPS17, RPS18, RPS2, RPS6KC1, RPS7, RPS9, RPSA, RPTOR, RRAGA, RRN3, RRP15, RRP1B, RRP8, RSBN1L, RTL10, RTL8C, RUFY1, RUMY2, RXRB, S100A13, S100PBP, SALL2, SAMD11, SAMD15, SAP130, SAR1B, SAT2, SATB1, SATB2, SAXO6, SCAF11, SCAF4, SCAP, SCD, SCFD1, SCLY, SDCBP2, SDF2L1, SDF4, SDHAF3, SDHC, SEC11A, SEC63, SENP6, SEPHS1, SEPTIN7, SERBP1, SERTAD3, SESN3, SETD1B, SETD2, SETD4, SF3B4, SFMBT1, SFPQ, SFT2D3, SFXN2, SH2B1, SH2D6, SH3GLB1, SH3GLB2, SHBG, SIKE1, SIRT5, SKA1, SKIDA1, SLAIN1, SLC13A3, SLC16A1, SLC19A2, SLC25A11, SLC25A21, SLC25A25, SLC25A3, SLC2A1, SLC30A9, SLC33A2, SLC35B3, SLC35E2B, SLC35G6, SLC38A1, SLC38A2, SLC39A7, SLC3A2, SLC44A1, SLC5A4, SLC61A1, SLC71A1, SLC7A11, SLFN5, SLITRK5, SLX1A, SMAD1, SMAD3, SMAD4, SMARCB1, SMARCC1, SMARCD2, SMC4, SMPD4, SNAP47, SNRNP200, SNRNP70, SNRPB, SNRPD1, SNRPD3, SNX15, SNX16, SNX25, SNX5, SNX9, SOBP, SOCS2, SOD2, SON, SOX21, SP1, SPC25, SPRTN, SPRY2, SPRYD4, SPTAN1, SPTBN1, SRCAP, SREK1IP1, SRFBP1, SRRM2, SRSF1, SRSF11, SRSF2, SRSF4, SRSF5, SSBP1, SSBP2, SSU72, SSX2IP, ST3GAL4, ST7, STAG2, STARD3NL, STAT1, STAT3, STRIP1, STRN, STT3B, STX16, SUGT1, SULT1A3, SULT6B1, SUMF1, SUPT20H, SUPT4H1, SUPV3L1, SVIL, SYBU, SYT6, TAB2, TAF13, TAF1A, TANC1, TARBP1, TARS2, TATDN3, TBC1D23, TBC1D5, TBCC, TCF19, TCF4, TCOF1, TDRD3, TEFM, TEX14, TFAP2A, TGFBRAP1, TGIF2, TGS1, THAP7, THOC5, THTPA, TIGAR, TIGD1, TIMM17A, TIMM8A, TIPE1, TLE3, TLE4, TLK1, TLK2, TM2D1, TMA16, TMBIM4, TMED10, TMED2, TMED5, TMED8, TMEM11, TMEM116, TMEM117, TMEM18, TMEM183A, TMEM187, TMEM242, TMEM267, TMEM268, TMEM42, TMEM68, TMEM69, TNFRSF21, TNIK, TNIP1, TNRC18, TNRC6B, TOB2, TOMM20, TOMM20L, TOP3B, TOR1AIP1, TP53BP2, TPD52, TRA2A, TRAM2, TRAP1, TRAPPC6B, TRDMT1, TRIM13, TRIM59, TRIM8, TRMO, TRMT11, TSC1, TSEN15, TSKU, TSLIG1, TSPYL4, TSSK6, TST, TTC23, TTC28, TTC3, TTC32, TTC7A, TTC8, TTLL12, TUBGCP3, TUT1, TXN, TXN2, TXNDC12, TXNDC15, UBA5, UBAC2, UBAP2, UBB, UBC, UBE2D2, UBE2D3, UBE2E1, UBE2L3, UBE2N, UBE2Q2, UBE2R2, UBE2S, UBP1, UBR4, UBTD2, UBXN2A, UBXN6, UCK1, UCK2, UCP2, UGP2, UHRF1, UMPS, UNK, UPF1, UQCC1, UQCC6, URGCP, USF1, USP1, USP10, USP21, USP24, USP3, USP4, USP40, USP47, USPL1, VAMP4, VCPKMT, VEGFA, VIM, VMA21, VPS36, VPS45, VPS52, VPS54, VTI1A, WAPL, WASHC1, WASL, WDFY1, WDPCP, WDR11, WDR24, WDR37, WDR5B, WFDC3, WTAP, WWP2, XKR9, XPO1, XPO5, XRCC2, YARS1, YDJC, YEATS4, YTHDF2, YWHAE, YWHAQ, ZBED5, ZBTB1, ZBTB16, ZBTB25, ZBTB35, ZBTB38, ZBTB4, ZBTB43, ZBTB45, ZC3H12C, ZC3H14, ZC3H15, ZC3H6, ZDHHC4, ZDHHC6, ZFHX2, ZFP36L1, ZFP37, ZFP62, ZFX, ZFYVE1, ZIC2, ZIC5, ZKSCAN2, ZKSCAN3, ZKSCAN8, ZMIZ1, ZMYM1, ZMYM3, ZMYM4, ZMYND8, ZNF12, ZNF143, ZNF260, ZNF292, ZNF302, ZNF326, ZNF34, ZNF358, ZNF384, ZNF397, ZNF398, ZNF419, ZNF425, ZNF428, ZNF460, ZNF48, ZNF497, ZNF503, ZNF512, ZNF518A, ZNF546, ZNF561, ZNF589, ZNF608, ZNF628, ZNF644, ZNF652, ZNF672, ZNF688, ZNF689, ZNF697, ZNF70, ZNF703, ZNF707, ZNF74, ZNF747, ZNF76, ZNF771, ZNF789, ZNF830, ZNF837, ZNF839, ZNF92, ZNG1A, ZSCAN12, ZSCAN9, ZZEF1
Column: cddis2014157x5.xls-Table_S2-Table_S2_BRD4_ChIP-Seq_analysis
Caption: Click here for additional data file

Paper: PMC4001311
